Gene lists read by software from the paper's tables and supplementary files (Rummagene). Names were converted to human gene symbols, whatever the organism studied; row order is not kept.

Genes (39): AXL, BRCA1, BUB1B, CCL2, CCNA2, CDK1, CDKN1A, CDKN2A, CDKN2B, CXCL1, CXCL8, EGFR, FAS, FGF2, FOXM1, GDF15, HELLS, HMGB1, HMGB2, ICAM1, IGF1, IGFBP1, IGFBP2, IGFBP3, IGFBP5, IGFBP7, IL1A, IL6, JUN, LMNB1, MDM2, MIF, PARP1, SERPINE1, STAT1, TGFB1, TNFRSF10C, VEGFA, WNT2
Column: mmc2.xlsx-Sheet1-Gene_symbols

Paper: PMC12802646
